Paper: PMC11360011
Source: Rummagene, which extracts columns of genes from supplementary tables. Genes are given as human symbols even where the study used another organism, and not in the table's order.

Column: ao4c02232.nxml-Table_1-sample
Genes (7): C5 C9 C6 C7 C3 C4A C2
